Paper: PMC12183845
Gene lists read by software from the paper's tables and supplementary files (Rummagene). Names were converted to human gene symbols, whatever the organism studied; row order is not kept.

Column: 40001_2025_Article_2720.nxml-Table_1-Mediator_module
Genes (24): MED16 MED27 MED23 MED18 MED14 MED30 MED11 MED9 MED25 MED12 MED24 MED13L MED13 MED4 MED19 MED20 MED8 MED31 MED17 MED7 MED21 MED10 MED12L MED15

Column: 40001_2025_Article_2720.nxml-Table_2-MED_subunit
Genes (6): MED13 MED23 MED12 MED15 MED1 MED13L
